Paper: PMC8618493
Gene lists read by software from the paper's tables and supplementary files (Rummagene). Names were converted to human gene symbols, whatever the organism studied; row order is not kept.

Column: jpm-11-01075.nxml--Gene_Symbol
Caption: Figure 2, corresponding to the original tumor tissue. The representative CNAs are summarized in **Table 2**  Representative copy number alterationsATF4P4LRRC37A13PUSP28TSPAN31CDK4HMGA2SLC35E3MDM2CPMYEATS4FRS2
Genes (9): TSPAN31, USP28, MDM2, YEATS4, FRS2, CDK4, HMGA2, SLC35E3, CPM
